Paper: PMC10676223
Gene lists read by software from the paper's tables and supplementary files (Rummagene). Names were converted to human gene symbols, whatever the organism studied; row order is not kept.

Column: Table_6.docx-0-Gene
Caption: differences between the two subgroups, we conducted functional and pathway analyses in 3305 DEGs (**Supplementary Table 6**)  Click here for additional data file
Genes (33): GZMB, PRF1, CCL4, CXCL9, PSMB9, CD8A, GBP5, FASLG, IFNG, CXCL10, IL12RB1, IRF1, SLA2, TBX21, CALHM6, CXCR3, GZMH, GNLY, PDCD1, CXCR6, SH2D1A, NCOR2, TIGIT, ZNF683, CCL5, CD2, GZMA, WARS1, CCR5, CD7, LAG3, NKG7, CD3E

Column: Table_6.docx-1-CD3G
Caption: differences between the two subgroups, we conducted functional and pathway analyses in 3305 DEGs (**Supplementary Table 6**)  Click here for additional data file
Genes (39): CD247, SIT1, GBP1, SPN, LCK, TAP1, GPR174, UBASH3A, CXCL11, BATF2, ICOS, TBC1D10C, THEMIS, HAVCR2, KLRC1, IL21R, CD3D, GPR171, IL18RAP, CRTAM, PTPN7, CASP5, GRAP2, GBP4, SIRPG, PYHIN1, IDO1, SAMD3, KIR2DL4, ARHGAP9, IL2RB, CTLA4, TMEM150B, UBE2L6, ZAP70, ITGAL, GPR25, CCL3, KLRD1

Column: Table_6.docx-2-TNFRSF9
Caption: differences between the two subgroups, we conducted functional and pathway analyses in 3305 DEGs (**Supplementary Table 6**)  Click here for additional data file
Genes (39): C1QC, SLAMF6, CST7, LILRB4, CD74, C1QB, TNIP3, C1QA, ACAP1, TNFSF13B, LCP2, PIK3AP1, ADGRG5, PTPN22, NLRC3, TAP2, TRAT1, IL15RA, KIR3DL2, FCER1G, CD6, BIN2, ACOD1, CD8B, EOMES, SP140, IL2RG, ZBP1, ITK, STAT1, HK3, LAP3, CCL4L2, DOK2, PSTPIP1, RASAL3, GZMM, TTC24, FCGR3A

Column: Table_6.docx-3-APOL3
Caption: differences between the two subgroups, we conducted functional and pathway analyses in 3305 DEGs (**Supplementary Table 6**)  Click here for additional data file
Genes (40): FCRL6, LILRB2, SASH3, CCL8, P2RY10, PDCD1LG2, RHOH, MYO1G, WAS, OR2I1, SLAMF1, CD274, CD226, AOAH, CYTIP, NCR1, ISG20, NCF1, MAP4K1, CD300LF, IL21, SCML4, HLA-DQA1, HAPLN3, CD48, CXCL13, NLRC5, CYTH4, SLAMF8, KLRC2, CD52, FCGR1A, SNX20, TLR8, CD53, HLA-B, HLA-DRA, PSME2, SLAMF7, SELPLG

Column: Table_6.docx-4-AC004847_1
Caption: differences between the two subgroups, we conducted functional and pathway analyses in 3305 DEGs (**Supplementary Table 6**)  Click here for additional data file
Genes (37): FERMT3, FMNL1, TYROBP, PSMB8, CD5, IL10RA, SAMHD1, HLA-F, BCL2A1, HLA-DMB, MYO7A, IFI35, LTA, HLA-DPB1, HCST, NFAM1, PTPRC, IL2RA, ITGB2, IL18BP, MYO1F, GPR65, TOGARAM2, SPI1, SIGLEC10, CORO1A, SIGLEC1, CYBB, HLA-DRB1, SLA, IGSF6, B2M, FUT7, IL27, PLEK, CD86, GZMK

Column: Table_6.docx-5-AL021978_1
Caption: differences between the two subgroups, we conducted functional and pathway analyses in 3305 DEGs (**Supplementary Table 6**)  Click here for additional data file
Genes (31): SAMSN1, GNGT2, IL15, IL32, HLA-C, IFIH1, MNDA, ZNF831, CD27, AIF1, LILRB1, C11orf21, IL4I1, ABI3, PILRA, C2, EVI2B, SOCS1, FYB1, STAT4, DOCK2, IKZF1, ETV7, TYMP, LILRB3, TAGAP, CD80, CLEC4E, HLA-E, HLA-DQB1, CIITA

Column: Table_6.docx-6-SSTR3
Caption: differences between the two subgroups, we conducted functional and pathway analyses in 3305 DEGs (**Supplementary Table 6**)  Click here for additional data file
Genes (30): IFIT3, LRRC25, GPR84, IFI30, LILRA6, FAM78A, DTHD1, CCL18, FPR3, LAT2, C3AR1, MS4A6A, CD84, SCIMP, HLA-DPA1, CMKLR1, SLC15A3, RGL4, FOXP3, SEPTIN1, PATL2, EPSTI1, SECTM1, GFI1, TIPE2, BTN3A3, HCK, CD38, PARP12, PARVG

Column: Table_6.docx-7-TRBD1
Caption: differences between the two subgroups, we conducted functional and pathway analyses in 3305 DEGs (**Supplementary Table 6**)  Click here for additional data file
Genes (29): CLNK, HLA-DRB5, CLEC6A, CD300A, IRF4, UBD, CD300C, LAIR1, TIFAB, GIMAP4, CD37, LST1, LYZ, SAMD9L, CLEC4D, PIK3R5, XCL2, HLA-A, SLC7A7, ABCD2, FCGR2A, NCKAP1L, ITGAX, TASL, TAPBP, RASSF4, C1orf162, TRAF3IP3, SH2D2A

Column: Table_6.docx-8-PLA2G7
Caption: differences between the two subgroups, we conducted functional and pathway analyses in 3305 DEGs (**Supplementary Table 6**)  Click here for additional data file
Genes (28): MS4A4A, ARHGAP25, SIGLEC9, HLA-DMA, IRF8, S1PR4, LAX1, ICAM3, SRGN, FGL2, MPEG1, TNFRSF1B, SUSD3, RTP5, TSPAN32, ERFL, CD4, NCF2, TMC8, ZC3H12D, CCR1, SIGLEC7, STX11, IFITM1, LILRB5, TRIM22, RUNX3, CD14

Column: Table_6.docx-9-SMTNL1
Caption: differences between the two subgroups, we conducted functional and pathway analyses in 3305 DEGs (**Supplementary Table 6**)  Click here for additional data file
Genes (29): EVI2A, RIGI, C19orf38, JAML, KLRB1, LY9, CARD16, CCL7, TLDC2, CD72, ALOX5AP, TTC16, KIR2DL3, RNASE6, BTN3A1, KIR2DL1, RSAD2, MCOLN2, BTK, CIMAP1B, BTLA, TNFSF14, RAC2, LAPTM5, IL12RB2, OSCAR, TRIM21, CD163, CD209

Column: Table_6.docx-10-GAB3
Caption: differences between the two subgroups, we conducted functional and pathway analyses in 3305 DEGs (**Supplementary Table 6**)  Click here for additional data file
Genes (29): PRAM1, P2RY13, VSIG4, CTSS, NCR3, PARP14, SPOCK2, CD33, HLA-DOA, BFSP2, GIMAP7, APOL6, CEACAM4, CCR2, JAK3, PIK3CD, SYTL3, IFIT2, ICAM1, LILRA5, MEFV, MATK, ADAMDEC1, PTAFR, HLA-DOB, PSMB10, PIK3R6, DOCK10, SP110

Column: Table_6.docx-11-KIR3DL1
Caption: differences between the two subgroups, we conducted functional and pathway analyses in 3305 DEGs (**Supplementary Table 6**)  Click here for additional data file
Genes (33): SNX10, CCL13, PIM2, GPR141, CCL3L3, CMPK2, MPP1, HEATR9, ITGAM, CSF1R, MSR1, MMP25, VAV1, PTGDR, ZBED2, SH2D1B, RGS18, WIPF1, ADAP2, CSF1, LAMP3, NLRP3, HFE, TESPA1, KIR2DS4, GLIPR2, CD70, GPRIN3, SERPING1, CLEC7A, SERPINA1, GRAMD1B, IFI44L

Column: Table_6.docx-13-OAS2
Caption: differences between the two subgroups, we conducted functional and pathway analyses in 3305 DEGs (**Supplementary Table 6**)  Click here for additional data file
Genes (23): RGS1, TMEM106A, PLA2G2D, IFNL1, DDX60, IFI44, MRC1, TBXAS1, ARRDC5, LILRA1, LTB, PEAK3, JAK2, IFITM3, SERPINB9, TLR1, XIRP1, TRAF1, TMEM176B, AIM2, CACNA1D, CASP1, TNFRSF8

Column: Table_6.docx-14-ART3
Caption: differences between the two subgroups, we conducted functional and pathway analyses in 3305 DEGs (**Supplementary Table 6**)  Click here for additional data file
Genes (28): C20orf141, LY96, MX1, VSIG2, FGD2, BTN3A2, RUFY4, SIRPB1, ADGRE1, MZB1, FAM20A, ZNF80, NRROS, LGALS2, IL12B, FAS, CD40LG, APOE, VNN2, C1R, PDE4B, MAPK10, KSR2, TNFSF8, UPK1A, CLEC10A, LAIR2, FPR1

Column: Table_6.docx-15-ANTXRLP1
Caption: differences between the two subgroups, we conducted functional and pathway analyses in 3305 DEGs (**Supplementary Table 6**)  Click here for additional data file
Genes (27): MARCO, MOB3B, GPR132, PTCRA, KLRK1, MAML3, SOD2, GIMAP5, IFT140, RNASE2, LILRA2, EBI3, CSF2RB, CR1L, PLAUR, P2RX7, MILR1, CASS4, CCR8, HMGCS2, HS3ST3B1, BMAL2, KLRC4, CD300E, BIRC3, CGAS, HRH2

Column: Table_6.docx-16-VMO1
Caption: differences between the two subgroups, we conducted functional and pathway analyses in 3305 DEGs (**Supplementary Table 6**)  Click here for additional data file
Genes (24): CAB39L, CCSER1, GPR183, HLA-DQA2, SLC2A5, SERPINB1, IL1R2, SPATC1, SPINK1, TOX3, HERC6, KCNJ10, SRCIN1, GGTA1, BST2, CLEC9A, MAFB, BCAS1, SLC11A1, CCL23, CD101, KLHDC7B, ISG15, IFI6

Column: Table_6.docx-18-TMEM244
Caption: differences between the two subgroups, we conducted functional and pathway analyses in 3305 DEGs (**Supplementary Table 6**)  Click here for additional data file
Genes (25): TMPRSS2, CAPN5, SPHK1, FOXH1, C1S, RHOF, ZBTB7C, OSM, KRT81, ELF5, SLC23A3, MFAP3L, CEBPE, CD300H, CNGA1, GDF7, FAM3D, TSHR, LOC102724971, DSE, LRFN2, CAPN9, REEP6, CFB, EVX1

Column: Table_6.docx-20-TRAJ31
Caption: differences between the two subgroups, we conducted functional and pathway analyses in 3305 DEGs (**Supplementary Table 6**)  Click here for additional data file
Genes (25): ADGRG3, GPLD1, ACSM6, TLR10, SNTG1, PACRG, MYCL, GPA33, SEMA6A, APOBEC3H, HID1, TTC23L, IFI27, SIGLEC12, MPPED2, THRB, RNF128, SYNGR1, SAMD9, FAM174B, GRHL3, DPYD, VNN1, STK32A, FAM163B

Column: Table_6.docx-21-UPK2
Caption: differences between the two subgroups, we conducted functional and pathway analyses in 3305 DEGs (**Supplementary Table 6**)  Click here for additional data file
Genes (23): CASKIN1, SIRPA, RBBP8NL, VIPR1, TGM2, IFNB1, TEKT5, HLA-G, ABAT, SIGLEC8, FREM2, TTC6, SLC9A4, HS3ST6, FOLR2, HS3ST5, SHH, FADS6, ACER2, IGF2BP2, PPM1L, MYL11, RAP1GAP

Column: Table_6.docx-23-GPRC5C
Caption: differences between the two subgroups, we conducted functional and pathway analyses in 3305 DEGs (**Supplementary Table 6**)  Click here for additional data file
Genes (24): ZNF888, RGS20, CYP4B1, GRM3, MELTF, SLC30A2, FMO1, EXOC3L4, FCAR, TBX2, RHBG, PPFIBP2, TTYH1, TLE2, PNCK, KRTAP5-8, GRIP2, SLITRK6, APOC1, PLA2G4C, OR13A1, NDRG2, SCNN1B, KLHDC7A

Column: Table_6.docx-26-LINC01926
Caption: differences between the two subgroups, we conducted functional and pathway analyses in 3305 DEGs (**Supplementary Table 6**)  Click here for additional data file
Genes (24): PLIN5, RSPO3, ACOXL, COL9A1, PPARG, ID4, VCAM1, OGFRL1, CPAMD8, TBX3, PWWP3B, GGT6, ADH6, TNNC1, KRT33A, ZNF536, KRTAP5-10, MMP12, CABP1, IFNL2, IFNL3, MROH2A, TRIM15, SLC23A2

Column: Table_6.docx-27-IGKV2D-29
Caption: differences between the two subgroups, we conducted functional and pathway analyses in 3305 DEGs (**Supplementary Table 6**)  Click here for additional data file
Genes (23): SEMA5A, SGK2, NRXN3, CYP4F2, G0S2, APOBEC3A, PRRX1, FSTL4, GPR15LG, MTUS2, AKR1C2, SMAD6, DEGS2, COL23A1, BMP3, SRRM3, PLA2G4F, PLAC8, FXYD4, VWA3B, ST3GAL4, B3GALT5, SAMD13

Column: Table_6.docx-29-PSME2P3
Caption: differences between the two subgroups, we conducted functional and pathway analyses in 3305 DEGs (**Supplementary Table 6**)  Click here for additional data file
Genes (26): KCNC3, KCNQ1, CDH3, PHGR1, TMEM171, ITGAD, SLC45A3, CYP4F12, OR5M11, PKIA, ANKRD33B, L1CAM, PADI2, PM20D1, SLC38A11, DPP4, SV2C, F3, P2RY12, C1QTNF7, IYD, IL12A, DGKK, SGSM1, ZBTB8B, UGT1A6

Column: Table_6.docx-32-GSDMC
Caption: differences between the two subgroups, we conducted functional and pathway analyses in 3305 DEGs (**Supplementary Table 6**)  Click here for additional data file
Genes (24): RADX, KIF5C, PROSER2, KRTAP5-7, SULT1A2, CPLX2, ZSWIM5, CHIT1, RGS6, TBC1D30, SMAD9, VEGFC, ADAM11, SLC7A4, DNAJB13, ASIC5, BIRC7, ALDH1L1, MFSD6L, ESRRG, ACTBL2, ASTN2, GTSF1L, MAGIX

Column: Table_6.docx-42-BX470102_1
Caption: differences between the two subgroups, we conducted functional and pathway analyses in 3305 DEGs (**Supplementary Table 6**)  Click here for additional data file
Genes (23): TNC, CACNA1I, BRINP2, CLDN14, TNNT2, SLC16A9, ANGPT4, TH, LOC102724197, ERP27, FREM1, ALOX15, MUC2, PALM3, PIANP, ZNF486, AMOT, FBLN1, CDKN2A, HOXB6, ENTREP2, FABP6, NR1H4

Column: Table_6.docx-51-AC012618_2
Caption: differences between the two subgroups, we conducted functional and pathway analyses in 3305 DEGs (**Supplementary Table 6**)  Click here for additional data file
Genes (23): ZNF114, SLCO1B3, SYT12, MUC13, KRT33B, H3-4, SLC45A2, FBP2, EFNB3, PAGE5, MYO1A, ANO2, FRRS1L, DRD1, TAC4, ZNF432, FDCSP, DEFB126, CPNE6, CCL14, MAB21L3, ITIH1, TFAP2B

Column: Table_6.docx-58-SLC25A39P1
Caption: differences between the two subgroups, we conducted functional and pathway analyses in 3305 DEGs (**Supplementary Table 6**)  Click here for additional data file
Genes (23): SKOR1, USH2A, CRISP2, BSN, SBSPON, HAPLN2, NPIPB15, TESC, B4GALNT2, IRS4, MYADML2, THRSP, CX3CL1, ARC, DNAH11, TEKT3, AMACR, TMEM191B, ASXL3, MAL, LRRC18, GPIHBP1, PCDH19

Column: Table_6.docx-64-AC020661_3
Caption: differences between the two subgroups, we conducted functional and pathway analyses in 3305 DEGs (**Supplementary Table 6**)  Click here for additional data file
Genes (23): TBC1D3E, ATP1A2, PPP1R14D, CLDN20, CNNM1, PROKR1, SDR42E2, RIMS4, CYP2C18, PTPRZ1, TM4SF4, SCTR, ERVV-1, IGSF9B, MAGEA10, CCDC187, GNG13, H2BW1, HHLA2, LMNTD1, LMO3, SLC30A10, KLHL41

Column: Table_7.docx-0-Gene
Caption: Table 6 using the “limma” package. The ICD-high group showed upregulation of fifty genes (**Supplementary Table 7**)  Click here for additional data file
Genes (40): CALHM6, GBP5, CASP5, CD8A, PSMB9, IFNG, ZNF683, CD3D, NCOR2, CCL4, CXCL9, SH2D1A, CXCR6, WARS1, CD3E, PRF1, CCL5, GZMH, PDCD1, KIR2DL4, CXCR3, CXCL10, GNLY, CD3G, LAG3, SIRPG, IRF1, GBP1, GZMA, TIGIT, IL2RB, GZMB, CD2, CCR5, CD7, FASLG, NKG7, IL12RB1, SLA2, TBX21
